Paper: PMC10641852
Source: Rummagene, which extracts columns of genes from supplementary tables. Genes are given as human symbols even where the study used another organism, and not in the table's order.

Column: CCADD-20-170.nxml--Unnamed_0
Caption: **3**  The binding force between the targets and the compoundsMAPK3-AKT1STAT3TNFIL-6
Genes (5): AKT1 IL6 MAPK3 STAT3 TNF
